Paper: PMC9359077
Source: Rummagene, which extracts columns of genes from supplementary tables. Genes are given as human symbols even where the study used another organism, and not in the table's order.

Column: fnins-16-966877.nxml--Unnamed_0
Caption: (CARTPT, LAMP5, NRGN, and small nucleolar RNAs) genes representing the unique profile of AsymAD (**Tables 5**)  The top 10 upregulated genes in asymptomatic AD vs. control samplesXISTISG15CALD1IFIT2MSH5IFIT3ITGB2IFI27BST2OAS1
Genes (9): BST2 IFIT3 IFI27 ITGB2 CALD1 ISG15 IFIT2 OAS1 MSH5
